Paper: PMC7506547
Source: Rummagene, which extracts columns of genes from supplementary tables. Genes are given as human symbols even where the study used another organism, and not in the table's order.

Column: 41598_2020_72404_MOESM2_ESM.xlsx-ClinVar-gene
Caption: All mutations and corresponding structures and predictions are provided in Table **S2**  Supplementary Information 2
Genes (102): ABL1, ACO2, ACTA1, ACTA2, ACTB, ACTC1, ACTG1, ACTG2, ACVR1, ADA, AIFM1, ALK, ANG, APOE, AR, ATL1, ATRX, BMPR2, BRAF, BTK, CALM1, CALM2, CANT1, CBL, CFTR, CHAT, COQ8A, CPT2, CREBBP, CSF1R, CSNK2A1, CYB5R3, DNM1, DYRK1A, EGFR, ELANE, F11, F8, FARS2, FBN1, FBP1, FGFR1, FGFR2, FGFR3, FLNB, G6PD, GAA, GALC, GAMT, GBA1, GCK, GNAO1, GNAS, GRIN2A, HDAC8, HIBCH, HRAS, HUWE1, IHH, INPP5E, KCNH2, KIF1A, KIF5A, KIT, KRAS, LDLR, LMNA, MAP2K1, MEFV, MEN1, MET, MFN2, MMACHC, MMUT, MYBPC3, MYOC, NRAS, NSD1, PDGFRA, PGK1, PRKN, PRNP, PTPN11, PYGM, RB1, RPGR, RPS6KA3, RUNX1, SERPINA1, SMAD3, SOD1, SOS1, SUMF1, TGFBR1, TGFBR2, TP53, TPP1, TRPV4, TTR, UROS, VCP, VWF

Column: 41598_2020_72404_MOESM2_ESM.xlsx-gnomAD-gene
Caption: All mutations and corresponding structures and predictions are provided in Table **S2**  Supplementary Information 2
Genes (100): ABL1, ACO2, ACTA1, ACTA2, ACTB, ACTC1, ACTG1, ACTG2, ACVR1, ADA, AIFM1, ALK, ANG, APOE, AR, ATL1, ATRX, BMPR2, BRAF, BTK, CALM1, CANT1, CBL, CFTR, CHAT, COQ8A, CPT2, CREBBP, CSF1R, CSNK2A1, CYB5R3, DNM1, DYRK1A, EGFR, ELANE, F11, F8, FARS2, FBN1, FBP1, FGFR1, FGFR2, FGFR3, FLNB, G6PD, GAA, GALC, GAMT, GBA1, GCK, GNAO1, GRIN2A, HDAC8, HIBCH, HRAS, HUWE1, IHH, INPP5E, KCNH2, KIF1A, KIF5A, KIT, KRAS, LDLR, LMNA, MAP2K1, MEFV, MEN1, MET, MFN2, MMACHC, MMUT, MYBPC3, MYOC, NRAS, NSD1, PDGFRA, PGK1, PRKN, PRNP, PTPN11, PYGM, RB1, RPGR, RPS6KA3, RUNX1, SERPINA1, SMAD3, SOD1, SOS1, SUMF1, TGFBR1, TGFBR2, TP53, TPP1, TRPV4, TTR, UROS, VCP, VWF
